Paper: PMC10699008
Source: Rummagene, which extracts columns of genes from supplementary tables. Genes are given as human symbols even where the study used another organism, and not in the table's order.

Column: 40001_2023_Article_1360.nxml--MCC
Caption: the highest clustering scores were obtained via MCODE. The first cluster had 6000 scores, **1**  Top 10 genes screened by three algorithms in CytoHubbaSNAP25SYT1SYN1GAP43GABRG2STMN2SNCBNRXN1SNAP91NEFL
Genes (10): SNAP25, SYNJ1, SYN1, DNM1, AMPH, SNAP91, DNM3, STXBP1, SYT1, GAP43

Column: 40001_2023_Article_1360.nxml--MNC
Genes (10): SYN1, SNAP25, GAP43, SNCB, GRIA1, SYT1, STMN2, NEFL, SNAP91, NRXN1

Column: 40001_2023_Article_1360.nxml--Degree
Genes (10): SYN1, SNCB, SYT1, GABRG2, NEFL, NRXN1, SNAP91, STMN2, GAP43, SNAP25

Column: 40001_2023_1360_MOESM1_ESM.docx-0-Gene
Caption: the reagent kit (MCE, New Jersey, USA). The primers are shown in Additional file **1**  Additional file 1: Table S1. Primer list in the RT-qPCR
Genes (5): SNAP91, SYN1, SNAP25, GAP43, SYT1
